Paper: PMC11446811
Gene lists read by software from the paper's tables and supplementary files (Rummagene). Names were converted to human gene symbols, whatever the organism studied; row order is not kept.

Column: 41397_2024_350_MOESM1_ESM.docx-0-Assayed_Gene
Genes (20): NUDT15 ADRA2A CYP2D6 CYP3A5 ABCG2 CYP2C19 TPMT SLCO1B1 CYP2B6 IFNL3 CYP4F2 ANKK1 HLA-B CYP3A4 DPYD F5 CYP2C9 COMT OPRM1 VKORC1
